Gene lists read by software from the paper's tables and supplementary files (Rummagene). Names were converted to human gene symbols, whatever the organism studied; row order is not kept.

Genes (821): AAAS ABCA1 ABCC5 ABCG1 ACADVL ACSL1 ACSL3 ADAM28 ADIPOR1 ADM ADNP2 ADORA2B AGO2 AHSP AKAP12 AKAP5 AKR1C1 ALAS2 ALG13 AP1S3 AP3M2 AQP9 ARAP1 AREG ARF4 ARFGAP3 ARGLU1 ARHGEF18 ARID5A ARL4A ARL5B ARL6IP1 ARPP19 ARRDC2 ARRDC3 ARRDC5 ASCC2 ATF3 ATF4 ATG16L2 ATP13A3 ATP1B3 ATP23 ATP2B1 ATP5MGL ATXN1 AUTS2 AZIN1 B3GALNT1 B3GNT2 B3GNT5 B4GALT5 BACH2 BAG1 BASP1 BCAS2 BCAT1 BCL2A1 BCL2L1 BCL2L11 BCL7B BEX4 BHLHE40 BIRC2 BLOC1S2 BLTP3B BLVRB BNIP3L BPGM BRI3BP BRMS1L BTG3 BTN3A3 BUD31 BZW1 C1D C5AR1 C5AR2 C9orf78 CA1 CAD CALHM2 CAMTA2 CAPN3 CARD19 CASP3 CBX1 CBX7 CCDC12 CCDC125 CCL2 CCL20 CCL7 CCNL1 CCR1 CCRL2 CD109 CD58 CD63 CD69 CD83 CDC25B CDC42SE2 CDCP1 CDK10 CDK14 CDK17 CDKN1A CEBPZ CEMIP2 CEP290 CFAP298 CGRRF1 CHD1 CHD7 CHKA CHMP1B CHMP2B CHPT1 CHRAC1 CHRNE CIB1 CIRSR CISD2 CKS2 CLDND1 CLEC2B CLEC5A CLIC2 CLK1 CLN8 CNBD2 CNN3 CNOT6L COA5 COG4 COPB1 COPS2 COPS8 COQ10B COX7B CPEB2 CPEB4 CREM CRLF2 CRY1 CSAD CSK CSRNP1 CSRNP2 CTH CTNNB1 CTSL CXCL1 CXCL16 CXCL2 CXCL3 CXCL8 CXCR4 CXXC5 CYCS CYFIP1 CYP51A1 CYTH1 CYTH4 DAPK1 DBF4 DCAF12 DCAF6 DCTN4 DCTN6 DCUN1D1 DDIT3 DDIT4 DDX21 DDX23 DDX3Y DENND4A DEPDC5 DGKZ DHCR7 DHX40 DMTN DNAJA3 DNAJB1 DNAJB2 DNAJB5 DNAJB9 DNAJC11 DNTTIP2 DPM1 DSE DUSP10 DUSP14 DUSP16 DUSP2 DUSP4 EAF1 EEIG2 EGR1 EGR2 EGR3 EHD4 EIF1AY EIF2AK3 EIF3J EIF5 ELF1 ELL2 ELOC EMC7 EMD EML4 EMP1 ENC1 EPAS1 EPB42 EREG ERO1B ERRFI1 ESCO1 ETF1 ETV5 EZH2 EZR FABP5 FAM193B FAM53C FBXO33 FBXO34 FBXO7 FCAR FECH FEM1C FGD2 FGD3 FLT1 FNIP1 FOSB FOSL2 FOXO3 FURIN FYTTD1 G0S2 GAB2 GABARAPL1 GABBR1 GABPB1 GADD45B GALNT3 GAS2L3 GATA1 GFPT1 GIMAP4 GIMAP6 GIMAP8 GINM1 GJB2 GK GLRX5 GLUL GMFB GNA12 GNA13 GNA15 GNAI3 GOLGA8O GOLGA8Q GOLGA8R GPAA1 GPAT3 GPBP1 GPCPD1 GPR132 GPR183 GPR84 GPRIN3 GPX3 GSDMB GSDMD GSPT1 GSTO1 GTF2B GTPBP1 GUK1 GYPA GYPB GYPC GZF1 H1-0 H1-10 H1-2 H2AC11 H2AC12 H2AC21 H2AC4 H2AC8 H2AX H2BC13 H2BC26 H2BC3 H2BC5 H3-3B H3-5 H3C3 H4C1 H4C12 H4C4 H4C6 H4C9 HAUS6 HAVCR2 HBA1 HBA2 HBB HBD HBEGF HBM HBP1 HCAR2 HCAR3 HECTD3 HEXIM1 HIF1A HIVEP2 HK2 HK3 HMGCS1 HMOX2 HNRNPUL2 HOMER1 HPSE HSP90B1 HSPA13 HSPA5 HSPE1 HSPE1-MOB4 HSPH1 HTRA4 HYCC1 ICOS ICOSLG IDI1 IER3 IFFO1 IFIT1B IFNGR1 IFRD1 IL10 IL1A IL1B IL1R1 IL1R2 IL1RN IL3RA IMPDH1 ING4 INO80E INPP5A INSIG1 INTS3 IPMK IRAK2 IRS2 ISCA1 ITGA5 ITPR2 ITPRIP IVNS1ABP JARID2 JMJD1C JMJD4 JMJD6 JMY JOSD1 JUN JUND KBTBD2 KBTBD8 KCNJ15 KCTD20 KDM6B KDM7A KIF18A KLHL15 KLHL24 KMT2E KNOP1 KPNA2 LACC1 LAMTOR3 LAMTOR5 LAPTM4A LDHA LGALS3 LGMN LIPN LITAF LMBR1 LMNA LONRF3 LPIN1 LYPD3 LYSMD3 MACO1 MALT1 MAP2K3 MAP3K2 MAP3K8 MAP4K3 MAPK1IP1L MAPK6 MAPK8 MAPKAPK2 MAST3 MBIP MCEMP1 MCTP2 MED16 MEF2D MET METRNL MIER1 MIMS2 MISO1 MMACHC MMP19 MOB4 MORF4L2 MRPL39 MRPL47 MRTFA MTHFD1L MTMR6 MTOR MXD1 MXI1 MYBBP1A NAA50 NAB1 NAMPT NBPF11 NCF1 NCR3LG1 NCS1 NDRG1 NDUFV2 NDUFV3 NECTIN2 NECTIN3 NFE2L2 NFIL3 NFKBID NINJ1 NMD3 NME8 NOCT NPM1 NR1D2 NR3C1 NR4A1 NR4A2 NR4A3 NRAS NRIP1 NRIP3 NT5C3A NUDT4 NUP54 NUP93 NXT1 OASL OAT OCIAD2 ODF2 OLR1 OPTN OSBPL5 OSER1 OSGIN2 OSM OXSR1 P2RY1 P3H1 PAQR3 PBRM1 PCNA PDE3B PDE4A PDE4B PDE4D PFDN1 PFKFB3 PGAP1 PGRMC2 PHACTR1 PHF1 PHLDA1 PHOSPHO1 PI4K2A PIGA PIK3CA PIK3R1 PIN4 PITHD1 PLAA PLAUR PLEK2 PLIN2 PLK2 PLK3 PLPP3 PMAIP1 PMEPA1 PMP22 PNP PNPLA8 POLB POLE POLR3D POU2F2 PPARG PPIF PPIL4 PPP1CB PPP1R12B PPP1R12C PPP1R15A PPP1R16B PPP1R2B PPP1R3B PRAM1 PRDM15 PRKAG2 PRKCI PRMT9 PRNP PRR12 PRXL2C PSD4 PSMC1 PSME3IP1 PSME4 PSTPIP1 PTBP2 PTGES PTGS2 PTP4A1 PTPN22 PTPN23 PTPN7 PTS PYGO2 R3HDM4 RAB1A RAB22A RAB2A RAB2B RAB30 RAB5A RAB8B RABGEF1 RAD52 RALA RALGDS RAMAC RANBP2 RANBP9 RAP2C RASGEF1B RASGRP3 RB1CC1 RBM26 RBM38 RBM6 RCSD1 REL REXO4 RGCC RGPD3 RGS1 RGS13 RHBDD2 RICTOR RILP RIOK3 RIPK2 RIPOR2 RIT1 RLF RLIG1 RLIM RNF10 RNF103 RNF11 RNF139 RNF182 RNF19A RNF19B RNF44 RNF7 RNMT RPL22L1 RPS25 RPS6KA4 RRM2B RSL24D1 RUNDC3A RYBP SAMD8 SAMSN1 SAP30L SAT1 SBDS SC5D SCML1 SDC2 SDC4 SDE2 SEC14L2 SEC24B SEC61G SEC62 SELENBP1 SELENOI SELENOK SEMA6B SEMA7A SERINC1 SERPINB10 SERPINB2 SERPINB8 SERPINE1 SERTAD1 SESN3 SETD9 SFXN5 SGK1 SGSM3 SHFL SIAH2 SIK1 SKI SKIL SLC15A2 SLC16A1 SLC16A10 SLC16A6 SLC22A4 SLC25A32 SLC25A33 SLC25A36 SLC25A37 SLC25A39 SLC2A1 SLC2A14 SLC2A3 SLC30A4-AS1 SLC39A8 SLC3A2 SLC43A2 SLC4A1 SLC5A6 SLC6A8 SLC7A11 SLC7A5 SLFN12 SLU7 SMAD7 SMPDL3A SMS SMURF1 SNAI1 SNAPC1 SNRNP70 SNX9 SP140L SPAG9 SPSB1 SPTY2D1 SQSTM1 SRGN SRRM2 SRSF3 SRSF7 ST3GAL5 STARD4 STARD5 STIL STK4 STMN3 STRADB STRAP STX16 SUB1 SUCO SUGP1 SUPV3L1 SYAP1 TAF1 TAMALIN TANK TAX1BP1 TBC1D12 TBC1D15 TBC1D22B TBC1D3E TBC1D3L TBC1D7 TBCEL TCAF2 TCHP TCP11L2 TENT2 TENT4B TENT5C TESC TEX30 TFDP1 TFRC TGIF1 THBD THBS1 TIMP1 TIPARP TLE3 TM2D2 TMA16 TMEM126A TMEM38B TMEM41B TMEM52B TMEM63B TMEM88 TMOD1 TNFAIP3 TNFSF8 TRA2B TRAF3IP3 TRAPPC12 TRAPPC4 TREM1 TRIB1 TRIM44 TRIM58 TRMT1 TRMT6 TRRAP TSC22D2 TSPAN5 TSPYL2 TTC31 TTLL3 TUBB4B TUBGCP6 TWF1 TXNDC11 TXNDC16 U2AF1 UAP1 UBA2 UBAP1 UBE2A UBE2B UBE2D3 UBE2H UBXN11 UBXN6 UFM1 UPF3A UPP1 USP12 USP36 USPL1 UTY VAMP3 VAPA VDR VEGFA VPS26A VRK2 VTI1A WBP11 WDR47 WDR48 WIPI1 WTAP YBX3 YES1 YIPF5 YOD1 YPEL5 ZBTB10 ZBTB21 ZBTB43 ZC3H4 ZCCHC10 ZDBF2 ZEB1 ZFAND2A ZFAND6 ZFP62 ZFY ZFYVE16 ZMYM5 ZNF10 ZNF326 ZNF331 ZNF410 ZNF439 ZNF546 ZNF573 ZNF609 ZNF623 ZNF644 ZNF76 ZNF791 ZNF831 ZRANB1 ZRSR2 ZUP1
Column: jciinsight-7-152186-s235.xlsx-Table_S4_1-Unnamed_1
Caption: Supplemental table 4

Genes (524): ABCA1 ABHD17C ABTB3 ACER3 ACOT9 ACSL1 ACSL4 ACSL5 ADA ADAM17 ADAM9 ADGRE2 ADM ADORA2B AHRR AK4 AKAP12 AKAP19 AKR1C1 ALCAM ALDH1A2 ANKRD9 ANPEP ANXA2 ANXA5 APLP2 APOO AQP9 AREG ARHGAP18 ARHGAP6 ARL5B ARL8B ARRDC4 ASAH1 ASAP1 ASPH ATP13A3 ATP1B3 ATP2B1 ATP6V1B2 ATP6V1C1 ATP8B4 B3GNT5 B4GALT5 BASP1 BCAT1 BCL2A1 BID BMP6 BTBD3 BTG1 C11orf96 C3 C3AR1 C5AR1 C9orf72 CA13 CA2 CALD1 CARD16 CARD6 CASP1 CAVIN2 CCDC71L CCDC88A CCL2 CCL20 CCL4 CCL7 CCR1 CCRL2 CD109 CD14 CD163 CD226 CD59 CD63 CD86 CD9 CD93 CDCP1 CDK1 CDK14 CDKN2B CEBPB CEMIP CHD2 CHST15 CHST2 CHST7 CHTOP CLEC12A CLEC4E CLEC5A CLEC7A CLIC4 CMSS1 COL1A1 CORO1C COXFA4L3 CPD CRADD CREG1 CRLF2 CSF2 CSF2RA CSTA CTNNA1 CTSL CTTN CXCL1 CXCL16 CXCL2 CXCL3 CXCL5 CXCL6 CXCL8 CYBB CYFIP1 CYP1B1 CYRIA DAB2 DAPK1 DDX60L DHRS9 DIAPH2 DMXL2 DNER DOCK4 DOCK5 DOK3 DOT1L DRAM1 DSE DSG2 DUSP1 DUSP4 DUSP5 DUSP6 DZANK1 EDNRB EGR1 EGR3 EHD1 ELL2 ELOVL7 EMILIN2 EMP1 ENG EPB41L3 EPS8 ERCC1 EREG ERRFI1 ETS2 F3 FABP4 FAM20C FCAR FCER1G FFAR2 FGR FLT1 FMNL2 FNDC3A FNDC3B FNIP2 FOSL2 FPR2 FTH1 G0S2 GAS2L3 GEM GGTA1 GJB2 GK GK3 GLA GMFB GNA15 GNG11 GNS GPAT3 GPR84 GREM1 GSAP GSDME GSTO1 H2BC21 H3C10 HAVCR2 HBEGF HCAR3 HCK HEY1 HIP1 HNMT HOMER3 HPSE HS3ST3B1 ICAM1 IER3 IFI30 IFI44 IFI44L IFIT1 IFIT3 IL10 IL13RA1 IL1A IL1B IL1R1 IL1R2 IL1RN IL24 IL36G IL3RA IL6 INHBA INPP1 INSIG1 IRAK2 IRAK3 IRGQ ITGA2 ITGAM ITGAX ITGB3 ITGB8 ITPRIPL2 JAKMIP2 JARID2 KANK1 KBTBD8 KCNJ15 KCNJ2 KLF4 KMO KYNU LACC1 LAMB3 LAMP2 LATS2 LCN2 LEPROT LGALS3 LHFPL2 LILRB2 LMO2 LPL LRP12 LRRC59 LY6K LYN LYZ MAD1L1 MAFB MAFF MAMLD1 MAP3K20 MAP3K7CL MAP3K8 MAPK6 MARCKS MCEMP1 MCTP1 ME1 MEIKIN MET METRNL MFAP3L MFSD2A MGAM MGLL MGST1 MICAL2 MITF MLH3 MMP1 MMP19 MMP9 MN1 MPEG1 MPP1 MPZL1 MROH1 MS4A14 MS4A4A MS4A7 MT-ND2 MT-ND6 MT1X MT2A MTF1 MTHFD2L MTMR11 MXD1 MYLK MYO10 MYOF NAB1 NAMPT NBN NCEH1 NCF2 NCR3LG1 NFIL3 NIBAN2 NLRP3 NOTCH2 NPL NQO1 NR4A2 NR4A3 NRGN NRIP3 NRP1 NT5E NUMB OGFRL1 OLR1 OSM P2RX4 PANX1 PAPSS2 PCTP PDE4A PDE4B PDE4DIP PDGFC PEA15 PF4V1 PGAP1 PHACTR1 PHLDA1 PHLDA2 PICALM PID1 PIK3AP1 PIK3R5 PILRA PLA2G7 PLAUR PLEK PLPP3 PLXDC2 PNP PPARD PPARG PPBP PPIF PPP1R15A PRKAG2 PRKAR2B PRMT9 PSD3 PSEN1 PSTPIP2 PTGER2 PTGES PTGS1 PTGS2 PTP4A1 PTPN12 PTPRE PTPRO PTX3 PURB QKI RAB13 RAB20 RAB31 RAB8B RABGEF1 RAPH1 RBM15 RBM33 RBM47 RGS18 RHOBTB3 RHOU RIN2 RIPK2 RIT1 RNF144B RNF213 RPS24 RTN1 S100A12 S100A8 S100A9 S1PR3 SAMD9L SASH1 SAT1 SAV1 SCG5 SDC2 SDC4 SEC24A SEC24D SEMA3C SEPTIN10 SERPINA1 SERPINB2 SERPINB8 SERPINB9 SESTD1 SGMS1 SGMS2 SGPP2 SH2B3 SHTN1 SIRPA SKAP2 SLAMF7 SLC11A1 SLC12A6 SLC15A3 SLC16A10 SLC16A3 SLC16A6 SLC22A1 SLC22A4 SLC25A13 SLC25A37 SLC2A6 SLC30A1 SLC31A2 SLC35F5 SLC39A8 SLC41A2 SLC43A2 SLC43A3 SLC44A1 SLC6A6 SLC7A11 SLC7A7 SLCO4A1 SMPDL3A SMS SNX8 SOD2 SOWAHC SPCS3 SPHK1 SPINK1 SPRED1 SPRED2 SPRY2 SPX SRC SRGAP1 SRGN ST3GAL6 STARD4 SUSD1 SYNJ2 TBC1D12 TBC1D7 TBC1D8 TBXAS1 TCEAL9 TCF7L2 TFEC TFPI TFPI2 TGFBI THAP2 THAP4 THBD THBS1 TIMP1 TJP2 TKTL1 TLR2 TLR4 TMCC3 TMED5 TMEFF2 TMEM158 TMEM273 TMEM45B TNF TNFAIP2 TNFAIP6 TNFRSF1B TNFSF15 TNS3 TP53INP2 TPM4 TREM1 TREML1 TRIB1 TRIM36 TRIM58 TRPS1 TSC22D1 TSPAN13 TUBB1 TUBB6 TYROBP UBE2D1 UBE2J1 USP15 VCAN VDR VEGFA VMO1 VPS37B VPS37C WDFY3 WIPI1 WNT5A WTAP XAF1 YKT6 ZC3H12C ZEB2 ZMIZ1 ZNF165 ZNF697 ZNF804A
Column: jciinsight-7-152186-s235.xlsx-Table_S4_2-Unnamed_1
Caption: Supplemental table 4

Genes (1046): AAAS ABCA1 ABCC5 ABCG1 ACADVL ACAP1 ACIN1 ACSL1 ACSL3 ADAM28 ADCY7 ADIPOR1 ADM ADNP2 ADORA2B AGO2 AHNAK AHSP AKAP12 AKAP5 AKR1C1 ALAS2 ALG13 ANAPC7 ANKZF1 AP1S3 AP3M2 APAF1 APEH APOBR AQP9 ARAP1 AREG ARF4 ARFGAP3 ARFRP1 ARGLU1 ARHGAP25 ARHGAP26 ARHGAP27 ARHGAP32 ARHGAP4 ARHGEF1 ARHGEF10L ARHGEF18 ARID5A ARL2 ARL4A ARL5B ARL6IP1 ARPP19 ARRDC2 ARRDC3 ARRDC5 ASCC2 ASXL1 ATF3 ATF4 ATF6B ATG16L2 ATP13A3 ATP1B3 ATP23 ATP2B1 ATP5MGL ATP5MK ATXN1 AUTS2 AZIN1 B3GALNT1 B3GNT2 B3GNT5 B4GALT5 BAG1 BASP1 BCAS2 BCAT1 BCL2A1 BCL2L1 BCL2L11 BCL7B BCORL1 BDH1 BEX4 BHLHE40 BICD2 BIRC2 BLOC1S2 BLTP3B BLVRB BNIP3L BOP1 BPGM BRI3BP BRMS1L BTG1 BTG3 BTN3A3 BZW1 C1D C2CD2 C5AR1 C5AR2 CA1 CABIN1 CAD CALHM2 CAMTA2 CAPN3 CAPRIN1 CARD19 CARMIL2 CASP3 CBX1 CBX7 CC2D1B CCDC12 CCDC125 CCDC136 CCDC183 CCDC61 CCDC88B CCL2 CCL20 CCL7 CCNL1 CCNYL1 CCR1 CCRL2 CD109 CD24 CD58 CD63 CD69 CD72 CD80 CD83 CDC25B CDCP1 CDK10 CDK14 CDK17 CDKN1A CEBPZ CEP290 CEP70 CGRRF1 CHD1 CHD7 CHKA CHMP1B CHMP2B CHMP3 CHMP6 CHMP7 CHPT1 CHRAC1 CHRNA10 CHRNE CIB1 CIRSR CISD2 CKS2 CLDND1 CLEC2B CLEC5A CLIC2 CLK1 CLK2 CLN8 CNBD2 CNDP2 CNN3 CNOT6L CNTRL COA5 COG4 COPB1 COPS2 COPS8 COQ10B COX7B CPEB2 CPEB4 CPSF1 CR2 CREB5 CREM CRLF2 CRY1 CSAD CSK CSRNP1 CSRNP2 CTBP1 CTH CTNNB1 CTSL CUL7 CXCL1 CXCL16 CXCL2 CXCL3 CXCL8 CXCR4 CXXC5 CYCS CYFIP1 CYP51A1 CYTH1 CYTH4 DAPK1 DBF4 DCAF12 DCAF6 DCTN4 DCTN6 DCUN1D1 DCUN1D4 DDIT3 DDIT4 DDX21 DDX23 DDX3Y DENND4A DENND4B DEPDC5 DGCR8 DGKZ DHCR7 DHODH DHRS3 DHRS4L2 DHX40 DHX58 DLG4 DMAP1 DMTN DNAJA3 DNAJB1 DNAJB2 DNAJB5 DNAJB9 DNAJC11 DNTTIP2 DPM1 DRC9 DSE DTX1 DUSP10 DUSP14 DUSP16 DUSP2 DUSP4 EAF1 EGR1 EGR2 EGR3 EHD4 EIF1AY EIF2AK3 EIF3J EIF5 ELF1 ELL2 ELOC EMC7 EMD EML4 EMP1 ENC1 ENTPD6 ENTR1 EPAS1 EPB42 EREG ERO1B ERRFI1 ESCO1 ETF1 ETV5 EXOC4 EZH2 EZR FABP5 FBXO33 FBXO34 FBXO7 FCAR FCRL2 FECH FEM1C FGD2 FGD3 FLACC1 FLT1 FNIP1 FOSB FOSL1 FOSL2 FOXO3 FURIN FYTTD1 G0S2 GAB2 GABARAPL1 GABBR1 GABPB1 GADD45B GAK GALNS GALNT3 GART GAS2L3 GATA1 GFPT1 GINM1 GJB2 GK GLE1 GLRX5 GLUL GMFB GMIP GNA12 GNA13 GNA15 GNAI3 GPAA1 GPAT3 GPBP1 GPCPD1 GPR132 GPR183 GPR84 GPRC5A GPRIN3 GPX3 GSDMB GSDMD GSPT1 GSTO1 GTF2B GTF2H2C_2 GTPBP1 GUK1 GYPA GYPB GYPC GZF1 H1-0 H1-10 H1-2 H2AC11 H2AC12 H2AC18 H2AC19 H2AC21 H2AC4 H2AC8 H2AX H2BC13 H2BC26 H2BC3 H2BC5 H3-3B H3-5 H3C3 H3C4 H4C1 H4C12 H4C14 H4C15 H4C4 H4C6 H4C9 HAUS6 HAVCR2 HBA1 HBA2 HBB HBD HBEGF HBM HBP1 HCAR2 HCAR3 HECTD3 HEXIM1 HHEX HIF1A HK2 HK3 HLA-DQB3 HMGB3 HMGCS1 HMGN3 HMOX2 HNRNPUL2 HOMER1 HP1BP3 HPSE HSPA13 HSPA5 HSPE1 HSPE1-MOB4 HSPH1 HTRA4 ICOS ICOSLG IDI1 IDUA IER3 IFFO1 IFIT1B IFNGR1 IFRD1 IFT172 IFT57 IKBKE IL10 IL1A IL1B IL1R1 IL1R2 IL1RN IL3RA IMPDH1 ING4 INO80E INPP5A INPPL1 INSIG1 INTS1 INTS3 IPMK IPO13 IRAK2 IRF2 IRS2 ISCA1 ITGA5 ITGB8 ITPR2 ITPRIP IVD IVNS1ABP JAML JARID2 JMJD1C JMJD4 JMJD6 JMY JOSD1 JUN JUND KBTBD2 KBTBD8 KCNJ15 KCTD20 KDM6B KDM7A KHSRP KIF18A KIF1C KLF5 KLHL15 KLHL24 KMT2E KNOP1 KPNA2 KSR1 KYAT1 LACC1 LAMB3 LAMTOR3 LAMTOR5 LAPTM4A LARS1 LDHA LDLR LGALS3 LGMN LIG1 LIN37 LIPN LITAF LMNA LONRF3 LPIN1 LRP1 LRSAM1 LTB LTBP3 LTF LUZP1 LYPD3 LYSMD3 MACO1 MALT1 MAP2K2 MAP2K3 MAP3K12 MAP3K2 MAP3K20 MAP3K8 MAP4K1 MAP4K3 MAPK1IP1L MAPK6 MAPK8 MAPKAPK2 MARCHF3 MARCHF8 MAST3 MBIP MCEMP1 MCM3AP MCTP2 MED16 MED22 MEF2C MEF2D MET METRNL MICAL1 MIER1 MLKL MMACHC MMP19 MOB4 MORF4L2 MRPL39 MRPL47 MRPS5 MRTFA MRTFB MSH5 MSL1 MTCL2 MTHFD1L MTMR6 MTOR MXD1 MXI1 MXRA7 MYBBP1A MYLIP MYO18A MZB1 NAA50 NAB1 NADK NAMPT NARS1 NAT9 NBPF11 NBPF14 NBPF9 NCF1 NCF4 NCR3LG1 NCS1 NDRG1 NDUFV2 NDUFV3 NECTIN2 NECTIN3 NEURL4 NFE2L2 NFIL3 NFKBID NINJ1 NMD3 NME8 NOCT NOL4L NR1D2 NR3C1 NR4A1 NR4A2 NR4A3 NRAS NRIP1 NRIP3 NSG1 NUDT4 NUDT4B NUP50 NUP54 NUP93 NXT1 OASL OAT OCIAD2 ODF2 OLR1 OPTN OSBPL5 OSER1 OSGIN2 OSM OXSR1 P2RX5 P2RY1 P3H1 PAQR3 PARVG PAX5 PBRM1 PCNA PCSK5 PDE4A PDE4B PDE4D PECR PER1 PFDN1 PFKFB3 PFKL PGAP1 PGRMC2 PHACTR1 PHF1 PHLDA1 PHOSPHO1 PI4K2A PIGA PIK3CA PIK3CD PIK3R1 PIN4 PIP4K2B PITHD1 PLAA PLAUR PLEK2 PLEKHJ1 PLIN2 PLK2 PLK3 PLPP3 PLXNB2 PMAIP1 PMEPA1 PMP22 PMVK PNN PNP PNPLA8 POLB POLE POLR2F POLR3D POMGNT1 POP5 POU2F2 PPARG PPIF PPIL4 PPM1F PPM1M PPP1CB PPP1R12B PPP1R12C PPP1R15A PPP1R16B PPP1R2B PPP1R3B PPP1R9B PRAM1 PRDM15 PRKAG2 PRKCI PRMT9 PRNP PRR12 PRXL2C PSD4 PSMC1 PSME4 PSTPIP1 PTBP2 PTGES PTGES2 PTGS2 PTP4A1 PTPN22 PTPN23 PTPN7 PTS PURB PYGO2 R3HDM4 RAB1A RAB22A RAB2A RAB2B RAB30 RAB5A RAB7B RAB8B RABGEF1 RABGGTB RABL2A RAD52 RADX RALA RALGDS RANBP2 RANBP9 RAP2C RASA4 RASGEF1B RASGRP3 RB1CC1 RBCK1 RBM19 RBM38 RBM6 RCSD1 REL REXO4 RGCC RGPD1 RGPD3 RGPD5 RGPD6 RGPD8 RGS1 RGS13 RGS14 RHBDD2 RIC8B RICTOR RILP RIOK3 RIPK2 RIT1 RLF RLIM RNASEH2A RNF10 RNF103 RNF103-CHMP3 RNF11 RNF139 RNF182 RNF19A RNF19B RNF44 RNF7 RNMT RPL22L1 RPS6KA1 RPS6KA4 RRBP1 RRM2B RRP1B RSL24D1 RUNDC3A RYBP SAMD8 SAMSN1 SAP30L SAT1 SBDS SC5D SCML1 SCN7A SDC2 SDC4 SDE2 SEC14L2 SEC24B SEC61G SEC62 SELENBP1 SELENOI SELENOK SEMA4B SEMA6B SEMA7A SEPTIN1 SERINC1 SERPINB10 SERPINB2 SERPINB8 SERPINE1 SERTAD1 SESN3 SETD9 SFXN5 SGK1 SGSM3 SH2D1A SH3BP1 SIAH2 SIK1 SKI SKIL SLC12A7 SLC15A2 SLC16A1 SLC16A10 SLC16A3 SLC16A6 SLC22A4 SLC25A22 SLC25A32 SLC25A33 SLC25A36 SLC25A37 SLC25A39 SLC27A3 SLC2A1 SLC2A14 SLC2A3 SLC2A6 SLC35E2B SLC38A10 SLC39A11 SLC39A8 SLC3A2 SLC41A2 SLC43A2 SLC4A1 SLC5A6 SLC6A8 SLC7A11 SLC7A5 SLFN12 SLU7 SLX4 SMAD7 SMIM7 SMPDL3A SMS SMURF1 SNAI1 SNAPC1 SNRNP70 SNX19 SNX29 SNX30 SNX9 SOX6 SP140L SPAG9 SPECC1 SPPL2B SPSB1 SPTB SPTY2D1 SQSTM1 SRGN SRRM2 SRSF3 SRSF7 ST3GAL5 ST6GALNAC4 STAB1 STAC3 STAMBP STARD4 STARD5 STAT2 STIL STK32C STK38 STK4 STMN3 STRADB STRAP STX10 STX16 STX7 STYXL1 SUB1 SUCO SUGP1 SUPV3L1 SYAP1 TAF1 TAF1D TAGLN TAMALIN TANK TAOK2 TAX1BP1 TBC1D10C TBC1D12 TBC1D15 TBC1D22B TBC1D3B TBC1D3E TBC1D3L TBC1D7 TBCEL TCAF2 TCF25 TCHP TCIRG1 TCL1A TCP11L2 TDG TENT2 TENT4B TESC TEX30 TFAP4 TFDP1 TFRC TGIF1 THBD THBS1 THOC2 TIMP1 TIPARP TLE3 TM2D2 TMA16 TMCC3 TMEM126A TMEM150B TMEM38B TMEM41B TMEM52B TMEM63B TMEM70 TMEM88 TMOD1 TNFAIP2 TNFAIP3 TNFRSF11A TNFRSF14 TNFSF14 TNFSF8 TOM1L2 TOMM20 TRA2B TRAF3IP3 TRAPPC12 TRAPPC4 TREM1 TRIB1 TRIM14 TRIM25 TRIM41 TRIM44 TRIM58 TRMT1 TRMT6 TRRAP TSC22D2 TSPAN32 TSPAN5 TSPYL2 TTC31 TTLL3 TUBB4B TUBGCP6 TULP4 TWF1 TXNDC11 TXNDC16 U2AF1 UAP1 UBA2 UBAP1 UBE2A UBE2B UBE2D3 UBE2E2 UBE2H UBXN11 UBXN2A UBXN6 UFM1 UPF3A UPP1 URB1 USP12 USP20 USP36 USPL1 UTP3 UTY VAMP3 VAPA VDR VEGFA VPS26A VPS72 VRK2 VTI1A WASHC1 WBP11 WDR47 WDR48 WIPI1 WLS WTAP WWP2 YBX3 YES1 YIPF5 YOD1 YPEL5 ZBTB10 ZBTB21 ZBTB43 ZC3H12A ZC3H4 ZCCHC10 ZDBF2 ZEB1 ZFAND2A ZFAND6 ZFP62 ZFY ZFYVE16 ZFYVE19 ZMYM5 ZNF10 ZNF208 ZNF223 ZNF326 ZNF331 ZNF410 ZNF439 ZNF546 ZNF573 ZNF609 ZNF623 ZNF644 ZNF700 ZNF710 ZNF717 ZNF76 ZNF791 ZNF831 ZNF862 ZRANB1 ZRSR2 ZUP1
Column: jciinsight-7-152186-s233.xlsx-Table_S2_1-Table_S2_1_Unique_coding_DEG_list_from_PBMC_model_n_1146
Caption: Supplemental table 2

Genes (562): ABCA1 ABHD17C ABTB3 ACER3 ACOT9 ACSL1 ACSL4 ACSL5 ADA ADAM17 ADAM9 ADGRE2 ADM ADORA2A ADORA2B AHRR AK4 AKAP12 AKAP19 AKR1C1 ALCAM ALDH1A2 ANKRD9 ANPEP ANXA2 ANXA5 APLP2 APOO AQP9 AREG ARHGAP18 ARHGAP6 ARL5B ARL8B ARRDC4 ASAH1 ASAP1 ASPH ATP13A3 ATP1B3 ATP2B1 ATP6V1B2 ATP6V1C1 ATP8B4 B3GNT5 B4GALT5 BASP1 BCAT1 BCL2A1 BID BMP6 BTBD3 BTG1 C11orf96 C3 C3AR1 C5AR1 C9orf72 CA13 CA2 CALD1 CARD16 CARD6 CASP1 CAVIN2 CCDC71L CCDC88A CCL2 CCL20 CCL24 CCL3 CCL4 CCL7 CCR1 CCRL2 CD109 CD14 CD163 CD226 CD59 CD63 CD86 CD9 CD93 CDCP1 CDK1 CDK14 CDKN2B CEBPB CEMIP CES1 CHD2 CHST15 CHST2 CHST7 CHTOP CLEC12A CLEC4E CLEC5A CLEC7A CLIC2 CLIC4 CLU CMSS1 COL1A1 CORO1C COXFA4L3 CPD CRADD CREG1 CRLF2 CSF2 CSF2RA CSTA CTNNA1 CTSL CTTN CXCL1 CXCL16 CXCL2 CXCL3 CXCL5 CXCL6 CXCL8 CYBB CYFIP1 CYP1B1 CYRIA DAB2 DAPK1 DDX60L DHRS9 DIAPH2 DMXL2 DNER DOCK4 DOCK5 DOK3 DOT1L DRAM1 DSE DSG2 DUSP1 DUSP2 DUSP4 DUSP5 DUSP6 DZANK1 EAF1 EDNRB EGR1 EGR3 EHD1 ELL2 ELOVL7 EMILIN2 EMP1 ENG EPAS1 EPB41L3 EPM2AIP1 EPS8 ERCC1 EREG ERN1 ERRFI1 ETS2 F13A1 F3 FABP4 FAH FAM20C FCAR FCER1G FCGR2A FCRL4 FFAR2 FGR FLT1 FMNL2 FNDC3A FNDC3B FNIP2 FNTA FOSL2 FPR2 FTH1 G0S2 GAS2L3 GEM GGTA1 GJA3 GJB2 GK GK3 GLA GMFB GNA15 GNG11 GNS GPAT3 GPR84 GREM1 GSAP GSDME GSTO1 H2AC8 H2BC21 H3C10 HAVCR2 HBEGF HCAR3 HCK HEY1 HIP1 HNMT HOMER3 HPSE HS3ST3B1 ICAM1 IER3 IFI30 IFI44 IFI44L IFIT1 IFIT3 IKZF3 IL10 IL13RA1 IL1A IL1B IL1R1 IL1R2 IL1RN IL24 IL36G IL3RA IL6 INAFM2 INHBA INPP1 INSIG1 IRAK2 IRAK3 IRGQ ITGA2 ITGAM ITGAX ITGB3 ITGB8 ITPRIPL2 JAKMIP2 JARID2 KANK1 KBTBD8 KCNJ15 KCNJ2 KCNN4 KLF4 KMO KYNU LACC1 LAMB3 LAMP2 LATS2 LCN2 LEPROT LGALS3 LHFPL2 LILRB2 LIMS1 LMO2 LPL LRP12 LRRC59 LRRN3 LY6K LYN LYZ MAD1L1 MAFB MAFF MAMLD1 MAP3K20 MAP3K7CL MAP3K8 MAPK6 MARCKS MCEMP1 MCTP1 ME1 MEIKIN MEIS1 MET METRNL MFAP3L MFSD2A MGAM MGLL MGST1 MICAL2 MITF MLH3 MMP1 MMP19 MMP9 MN1 MPEG1 MPP1 MPZL1 MROH1 MS4A14 MS4A4A MS4A7 MSC MT-ND2 MT-ND6 MT1E MT1H MT1X MT2A MTF1 MTHFD2L MTMR11 MXD1 MYLK MYO10 MYOF NAB1 NAMPT NASP NBN NCEH1 NCF2 NCR3LG1 NFIL3 NIBAN2 NLRP3 NOTCH2 NPL NQO1 NR4A2 NR4A3 NRGN NRIP3 NRP1 NT5E NUMB OGFRL1 OLR1 OSM P2RX4 P2RX7 PANX1 PAPSS2 PCTP PDE4A PDE4B PDE4DIP PDGFC PEA15 PF4V1 PGAP1 PHACTR1 PHLDA1 PHLDA2 PICALM PID1 PIK3AP1 PIK3R5 PILRA PITPNA PLA2G7 PLAUR PLEK PLPP3 PLPP6 PLXDC2 PNP PPARD PPARG PPBP PPIF PPP1R15A PRKAG2 PRKAR2B PRMT9 PSD3 PSEN1 PSTPIP2 PTGER2 PTGES PTGS1 PTGS2 PTP4A1 PTPN12 PTPRE PTPRO PTX3 PURB QKI RAB13 RAB20 RAB31 RAB8B RABGEF1 RAPH1 RBM15 RBM33 RBM47 RGS18 RHOBTB3 RHOU RIN2 RIPK2 RIT1 RNF144B RNF213 RP2 RPS24 RTN1 S100A12 S100A8 S100A9 S1PR3 SAMD9L SASH1 SAT1 SAV1 SCG5 SDC2 SDC4 SEC24A SEC24D SEMA3C SEPTIN10 SERPINA1 SERPINB2 SERPINB8 SERPINB9 SESTD1 SGMS1 SGMS2 SGPP2 SH2B3 SHTN1 SIPA1L2 SIRPA SKAP2 SLAMF7 SLC11A1 SLC12A6 SLC15A3 SLC16A10 SLC16A3 SLC16A6 SLC22A1 SLC22A4 SLC25A13 SLC25A37 SLC2A6 SLC30A1 SLC31A1 SLC31A2 SLC35F5 SLC39A8 SLC41A2 SLC43A2 SLC43A3 SLC44A1 SLC6A6 SLC7A11 SLC7A7 SLCO4A1 SMPDL3A SMS SNX8 SOD2 SOWAHC SPARC SPCS3 SPHK1 SPINK1 SPRED1 SPRED2 SPRY2 SPX SRC SRGAP1 SRGN ST3GAL6 STARD4 SUSD1 SYNJ2 TBC1D12 TBC1D7 TBC1D8 TBXAS1 TCEAL9 TCF7L2 TFEC TFPI TFPI2 TGFBI THAP2 THAP4 THBD THBS1 TIMP1 TJP2 TKTL1 TLR2 TLR4 TMCC3 TMED5 TMEFF2 TMEM158 TMEM273 TMEM45B TNF TNFAIP2 TNFAIP6 TNFRSF1B TNFSF15 TNS3 TP53INP2 TPM4 TREM1 TREML1 TRIB1 TRIM36 TRIM58 TRPS1 TSC22D1 TSPAN13 TUBB1 TUBB6 TYROBP UBE2D1 UBE2J1 USP15 VCAN VDR VEGFA VMO1 VPS37B VPS37C VRK2 WDFY3 WIPI1 WNT5A WTAP XAF1 YKT6 ZBTB24 ZC3H12C ZEB2 ZFYVE16 ZMIZ1 ZNF165 ZNF697 ZNF804A
Column: jciinsight-7-152186-s233.xlsx-Table_S2_2-Table_S2_2_Unique_coding_DEG_list_from_plasma_model_n_580
Caption: Supplemental table 2

Paper: PMC8986072 (part 1 of 2)
